Source: Rummagene, which extracts columns of genes from supplementary tables. Genes are given as human symbols even where the study used another organism, and not in the table's order.

Genes (19): FAU HTR1E PSMD1 RPS13 RPS15 RPS16 RPS17 RPS18 RPS19 RPS20 RPS21 RPS23 RPS24 RPS25 RPS26 RPS27 RPS28 RPS29 RPS5
Column: mmc1.docx-1-DNA_Substrate_Name
Caption: Supplemental data

Paper: PMC9826845
